Paper: PMC12932409
Source: Rummagene, which extracts columns of genes from supplementary tables. Genes are given as human symbols even where the study used another organism, and not in the table's order.

Column: 13402_2026_1172_MOESM3_ESM.xlsx-mutations-HGNC_Status
Genes (21): ERBB2 MUC16 TNFAIP3 GMCL2 TOP2A ABCA2 LDOC1 LIG4 SH3GLB1 ABCB4 RNF19A HNRNPU WDHD1 MKS1 ABCC2 PLRG1 GCKR TAF6L RNLS DERL1 FOXP2

Column: 13402_2026_1172_MOESM3_ESM.xlsx-Cancer_gene_list-MEN1
Genes (880): NUP98 AFF3 IL2 DICER1 KAT6B SOX2 EP300 MSH2 PMS1 FHIT TET1 CCND3 MLF1 TNKS FOXO1 NFATC2 BRD4 RUNX1T1 RAP1GDS1 MED12 KMT2B RAF1 CRNKL1 PRKACA EBF1 BAP1 IRS4 MUTYH MLLT1 STAG1 SIGLEC5 LEF1 AKAP9 ITGA1 BMPR1A FSTL3 SIX1 CBL STIL TSHZ3 FCGR2B BRCA2 NF1 THSD7B POLD1 KEAP1 FOXL2 MAPK8IP1 LARP4B TFG ASXL2 BAX SDHA ETV1 STRN EIF4A2 TENT5C SDHB CLIP1 RPL22 MAML2 B4GALT3 GOLGA5 BCL2L2 AXIN1 MRTFA ELN XIRP2 MYB GNAQ TET2 KDM4A SMAD5 KMT2C ARID5B KAT7 PLXNA3 CASP3 ATR XPA FAM47C KAT6A TNFRSF17 PATZ1 CBX6 MLLT3 MALT1 FGD1 WDCP WWTR1 NSD1 ZBTB16 CDK12 ADAMTS12 GTPBP4 SMARCB1 COL3A1 ZNF521 PTPRB BRCA1 FLT4 OLIG2 SOX17 AKT1 CCR7 H3-5 MUC6 CCND1 BCLAF1 SLC45A3 TCEA1 ZNRF3 ELF4 RBM10 RHOA ARHGEF10L MITF FIP1L1 SS18 CDH1 CDH17 RNF43 HEY1 STAT3 TRRAP CRLF2 USP6 HGF NR4A3 RAC1 CDX2 FAT3 NTHL1 MYCN SSX2 VMP1 NDEL1 CDH19 SRCAP CIITA RUNX1 EPS15 CDK6 BCL11A ECT2L LASP1 EPHB6 CDKN2C MYD88 LMO1 CHD2 SMAD3 RICTOR DCC PDIA5 CRTC1 HDAC5 CANT1 LCK PHF6 CLTC USP8 RNF139 S100A7 H3-3A SMARCA2 RGPD3 TMPRSS2 PTPRK TSHR CBLC CNTNAP2 CCNC PRPF40B SOCS1 KMT2A RAP1B HOXA11 KLF6 MYOD1 SEC31A FRMPD4 TTN BMP5 NUP214 PTK6 CXCR4 CYP2C8 ADAMTS2 MAP2K2 TLX3 AURKA NCOR1 GPC5 PRKAR1A KNSTRN PIK3CB NF2 PICALM RAD50 SFRP4 NBN ELL ZMYM2 PPFIBP1 ERCC2 SLC34A2 PCDH7 ATP1A1 SUFU B2M HOXA9 CREBBP ETV5 GRIN2A BTK LZTR1 FOS WIF1 JAZF1 RPN1 NUTM2D SMARCD1 SMAD2 TRIM33 TPM4 CNBP NTRK2 SSX1 KDR ATM CREB3L2 PLAG1 ACVR2A MUC1 KDM5C SDHC ASPM MED24 SPEN LAMA1 SETD1B PTPN13 FLI1 HOXC11 HERC2 ESR1 SDHD ETV6 AJUBA AKT3 IGH ARNT PTPN6 DCTN1 ZNF429 CDC27 PCLO LCP1 KDM5A SMARCA1 WNK2 RSPO2 TP63 FOXA2 BRWD3 ZBTB40 GNAS NIPBL SPOP NTM FANCE FBXO11 NAV3 MAP4K1 BARD1 LRIG3 BRIP1 BIRC3 LSM14A HOXC13 HECTD3 MN1 IKZF1 CDC73 NOTCH1 SGK1 FANCC MACF1 RBM15 TRIM37 CUX1 STK11 MAPK1 PDCD1LG2 FLCN NFE2L3 RARA HNF1A H4C9 SDHAF2 RB1 ROS1 MET LRRK2 AFF1 HSP90AA1 HAUS4 PIK3R1 CD74 PPP2R1A POT1 ALDH2 FANCA GOLGA4 CNOT3 VEZF1 ARAF GOPC RNF213 LATS2 JAK3 CNBD1 REL TLR4 WAS CDKN1A SMAD1 RFWD3 ARHGEF12 HOXD13 PBRM1 CRTC3 ARHGEF2 NAB2 PSIP1 TCF12 A1CF CD274 SOX21 NCOA2 NCAM2 RBMS3 PAX5 RASA4 SRGN ADAMTS6 PML DNAJB1 LRP1B FLT3 ITK TOP3A SS18L1 PRKCB PTPRZ1 PRCC FOXO4 RSPO3 DNMT1 BUB1B SIRPA ERBB4 TERT DNM2 AXIN2 SF3B1 P2RY8 NONO SH3GL1 MLLT10 HMGA1 CACNA1D CBFA2T3 BIRC6 XPO1 PIM1 DDX3X BCR TEK BCL2 BAZ1A FAM131B EME2 TBX3 TP53 CHCHD7 FGFR2 CARD11 GMPS NCOR2 KIF5B BCL7A FOXO3 SIN3A IGK SRSF2 ARID1A GRM3 EPHA3 ERCC4 CDKN2A H3C2 GAS7 GPC3 MAP3K13 NT5C2 ARHGAP5 EML4 PDGFRA MDM4 DDX10 PRF1 CBLB SOX12 ANK1 ID3 COL1A1 ARHGEF10 RRAS2 MAP2K4 CSF1R FAS ZNF479 WRN SSX4 KRAS VAV1 PRX CIC FUBP1 NOTCH4 CHIC2 ERCC5 RALGDS GLI1 EPPK1 TFE3 IDH2 VHL TRAF7 CTNND2 CCNE1 PALB2 ZNF331 HNRNPA2B1 HRAS CBFB TLX1 FEV ACVR1B SRSF3 FANCD2 MPL JUN RPS6KA2 PAFAH1B2 H1-2 FEN1 IRS2 PABPC1 TMSB4X HLF DAPK1 KLK2 NFE2L2 TNFRSF14 FOXR1 AFF4 ELP3 MGMT PCDHB12 TNC GPHN BLM CCR4 TSC2 CUL3 FNBP1 IPMK NOTCH3 TRA RAD21 BRD3 PRRX1 KDM6A VTI1A EPHA7 CEP89 SETBP1 EXT2 SLIT2 SMC3 HDAC1 COL2A1 TCF7L2 MACC1 STAG2 NFKB2 SYK ERBB2 SBDS NODAL CD79A ERCC6L MDM2 SRC FAM135B BCL2L12 PIERCE2 FKBP9 FBXW7 ACVR1 PBX1 TRD DDX5 NDRG1 LIFR QKI AKT2 CTNNA2 KTN1 USP9X DGCR8 KCNJ5 HOXD11 FGF3 DDR2 KLF4 IDH1 TFPT MNX1 TRIP11 IGF2BP2 SDC4 ROBO2 ZFHX3 PARP4 ARID1B SKI ZEB1 NUTM1 BCORL1 ABI1 PAX7 PTEN PCBP1 TNFAIP3 DAXX AGRN POU2AF1 IGF1R ISX RPL10 WDR26 UBR5 ERBB3 MAX CCDC6 COX6C PRDM1 SMAD4 MEGF8 CREB3L1 ATP2B3 TNIK STAT6 LHFPL6 AICDA CTNNB1 PRKD1 ACSL6 SUB1 NSD2 TBL1XR1 FGFR4 PTPRC ELK4 MYH11 MYH6 EGFR TCL1A TDRD7 JAK2 TSC1 ELF3 BTG1 TFRC MTOR WT1 PLXND1 CHEK2 CD209 CHD4 HERPUD1 CD79B ATIC SMC1A IKZF3 LMNA NCAM1 CAMTA1 TAL2 MLLT11 SMARCE1 TAL1 SALL4 ASCC3 FCRL4 EIF3E PDGFB SRGAP3 ASPSCR1 DROSHA OMD NUTM2B CPEB3 CDK4 ACSL3 MUC16 PDE4DIP PLCG1 IL6ST EWSR1 CCND2 CHST11 DDIT3 NCOA1 PWWP2A FUS TCF3 NFIB FANCI TRB ALK BCL10 ETNK1 RABEP1 SMO SEMA5B FLNA STAT5B BRD9 MYSM1 NLRP3 MST1 LYL1 NCKIPSD EPAS1 NSD3 TEC H2AC6 PHF8 GNA11 GSK3B YWHAE DEK RET LYN SUZ12 GATA3 POLE TMEM127 IKBKB RAI1 U2AF1 CREB1 PTPRD HIP1 FAT1 MYCL PPM1D SHTN1 TAF15 TGFBR2 ZNF384 EZH2 CEBPA CASP8 ERC1 ATRX PER1 HOXA13 LEPROTL1 ICMT NRG1 DDX6 MAP3K1 NACA CTCF MAF MAFB ABL1 NPM1 ZRSR2 ZMYM3 CD28 SETD2 CLP1 TRIM27 IRF4 TAOK2 FGFR3 HLA-A YY1 KIAA1549 BCL6 GOLPH3 FES RAD51B CNKSR3 SOX9 NFKBIE CTNND1 PTPRT MSH6 SIX2 EED CASP9 IGL PCM1 CNOT1 TAF5L RGS7 RAD17 N4BP2 SFPQ SMARCC2 CDKN1B EXT1 CALR PTPN11 MYO5A SND1 HMGA2 LPP BRAF FAT4 NKX2-1 MSI2 CTNNA1 TAF1 PIK3CD KMT2D FADD MECOM USP44 ETV4 PIK3C2A CCNB1IP1 FANCF PDGFRB CYLD RHOH AR PREX2 HIF1A BCL9 MTCP1 MCC LATS1 ABL2 ITGAV EIF1AX BCOR HORMAD2 PIK3CG FOXP1 ARHGAP26 SH2B3 TOP1 KNL1 PTCH1 TPM3 FGFR1 SETDB1 TRIM24 NBEA H3-3B POU5F1 AFDN RANBP2 NUMA1 PHOX2B RECQL4 BCL11B PIK3CA CDH10 CNTRL ARHGAP35 CEP43 COL4A4 TSHZ2 POLR2G JAK1 H2BC5 DDB2 GATA1 THRAP3 JMJD1C EZR MLH1 DNMT3A FH PPP6C SYNGAP1 NOTCH2 SPECC1 RMI2 CLTCL1 NCOA4 SNX29 GATA2 PAX3 BIRC5 NFASC IL21R ERCC3 AMER1 CSF3R PPARG BCL3 PRDM16 HOOK3 SGMS1 CYSLTR2 POLQ DSCAML1 MB21D2 DCAF12L2 EZH1 PDYN PRDM2 BTG2 POLR2A NRAS PMS2 HLTF MAGOH SET ARID2 FBLN2 HSP90AB1 APOBEC3B ATF1 FANCG MSN ASXL1 SPHKAP POLG XPC TFEB NTRK1 RPL5 MAP2K1 APC ERG IL7R KDSR LMO2 ACKR3 BCL9L SMARCA4 MYC TPR FOXA1 CARS1 MUC4 MYH9 KIT MLLT6 ZCCHC8 NTRK3 NIN CSGALNACT1 CDH11 PDS5B EGR3 CSMD3 PAX8
